Paper: PMC4763008
Source: Rummagene, which extracts columns of genes from supplementary tables. Genes are given as human symbols even where the study used another organism, and not in the table's order.

Column: ECAM2016-5198743.nxml--CYP450_isoforms
Caption: effects of bakuchicin on the metabolism of 8 different CYP-specific substrates are listed in **Table 1**  Inhibition of 9 CYP-catalyzed activities by bakuchicin in pooled human liver microsomesWith preincubationwith NADPHCYP1A2CYP2B6CYP2C8CYP2C9CYP2C19CYP2D6CYP2E1CYP3A4
Genes (8): CYP2D6 CYP1A2 CYP2C19 CYP3A4 CYP2C8 CYP2E1 CYP2C9 CYP2B6
